Paper: PMC7378891
Source: Rummagene, which extracts columns of genes from supplementary tables. Genes are given as human symbols even where the study used another organism, and not in the table's order.

Column: fimmu-11-01384.nxml--Transcript
Caption: less likely to be expressed in the T1IFN ND or IFNβ/α > 1.3 group (**Table 2**)  Odds of being expressed in the TNFi non-response (T1IFN ND or > 1.3) groupJAK1IFI27HLADB1TNFAPDL1TGFBCD11cIL8IFNAR1
Genes (7): CD274, CXCL8, IFI27, IFNAR1, JAK1, TGFB1, TNF

Column: Table_1.docx-0-Transcript_4
Caption: curve were excluded. Target genes included major cytokines and pathway proteins involved in inflammation (**Supplemental Table 1**)  Click here for additional data file
Genes (7): CXCL8, IL15, IL1B, IL2, IL5, IL6, LILRA4

Column: Table_1.docx-0-Transcript_5
Caption: curve were excluded. Target genes included major cytokines and pathway proteins involved in inflammation (**Supplemental Table 1**)  Click here for additional data file
Genes (9): CD274, EIF2AK2, IRAK1, IRAK4, IRF1, IRF8, JAK1, MAVS, NFKB1

Column: Table_1.docx-0-Transcript_6
Caption: curve were excluded. Target genes included major cytokines and pathway proteins involved in inflammation (**Supplemental Table 1**)  Click here for additional data file
Genes (6): PRDM1, STAT1, STAT2, STAT3, TLR2, TLR3

Column: Table_1.docx-0-Transcript_7
Caption: curve were excluded. Target genes included major cytokines and pathway proteins involved in inflammation (**Supplemental Table 1**)  Click here for additional data file
Genes (9): TICAM1, TLR4, TLR5, TLR7, TLR8, TLR9, TNF, TRAF6, TYK2

Column: Table_4.docx-0-Transcript
Caption: TLR2, IRF8, CD16, and IL1A were retained as independent factors predictive of patient group (**Supplemental Table 4**)  Click here for additional data file
Genes (9): CD274, CD86, CXCL8, FCER1G, IL1A, IRF8, JAK1, TGFB1, TLR2
